Source: Rummagene, which extracts columns of genes from supplementary tables. Genes are given as human symbols even where the study used another organism, and not in the table's order.

Genes (5): BAG6 C6orf47 CLIC1 MSH5 PRB3
Column: 1475-2859-12-5.nxml--Gene
Caption: promoters for inducible high-level protein production in P. pastoris. Six potential promoters (abbreviated as PG**1**)  Identified promoter candidatesGAPG1G3G4G6G7G8

Paper: PMC3615954
